Source: Rummagene, which extracts columns of genes from supplementary tables. Genes are given as human symbols even where the study used another organism, and not in the table's order.

Genes (45): ANO9, AP2A2, B4GALNT4, BET1L, CD151, CDHR5, CEND1, CHID1, CIMAP1A, CRACR2B, DEAF1, DRD4, EPS8L2, GATD1, HRAS, IFITM1, IFITM2, IFITM3, IFITM5, IRF7, LMNTD2, LRRC56, MUC2, MUC6, NLRP6, PGGHG, PHRF1, PIDD1, PKP3, PNPLA2, POLR2L, PSMD13, PTDSS2, RASSF7, RIC8A, RNH1, RPLP2, SCGB1C1, SCT, SIGIRR, SIRT3, SLC25A22, TALDO1, TMEM80, TSPAN4
Column: NIHMS905030-supplement-Supp_Table_2.xlsx-EAC_Del-11p15_5
Caption: data with GISTIC22 to define recurrently amplified and deleted regions (Extended Data Fig. 4; **Supplementary Table 2**)

Genes (38): BORA, CLN5, COMMD6, DACH1, DIAPH3, DIS3, EDNRB, FBXL3, KCTD12, KLF12, KLF5, KLHL1, LMO7, MYCBP2, MZT1, NDFIP2, OBI1, OLFM4, PCDH17, PCDH20, PCDH9, PIBF1, POU4F1, PRR20A, PRR20B, PRR20C, PRR20D, PRR20E, RBM26, SCEL, SLAIN1, SLITRK1, SLITRK5, SLITRK6, SPRY2, TBC1D4, TDRD3, UCHL3
Column: NIHMS905030-supplement-Supp_Table_2.xlsx-EAC_Del-13q21_2
Caption: data with GISTIC22 to define recurrently amplified and deleted regions (Extended Data Fig. 4; **Supplementary Table 2**)

Genes (72): ADA2, AIFM3, ARVCF, ATP6V1E1, BCL2L13, BID, C22orf39, CCDC116, CCT8L2, CDC45, CECR2, CLDN5, CLTCL1, COMT, CRKL, DCAF5, DGCR2, DGCR6, DGCR6L, DGCR8, ESS2, GAB4, GNB1L, GP1BB, GSC2, HDHD5, HIC2, HIRA, IL17RA, KLHL22, LZTR1, MED15, MICAL3, MRPL40, OR11H1, P2RX6, PEX26, PI4KA, POTEH, PPIL2, PRODH, RANBP1, RIMBP3, RIMBP3B, RIMBP3C, RTL10, RTN4R, SCARF2, SDF2L1, SERPIND1, SLC25A1, SLC25A18, SLC7A4, SNAP29, TANGO2, TBX1, THAP7, TMEM121B, TMEM191B, TMEM191C, TRMT2A, TSSK2, TUBA8, TXNRD2, UBE2L3, UFD1, USP18, XKR3, YDJC, YPEL1, ZDHHC8, ZNF74
Column: NIHMS905030-supplement-Supp_Table_2.xlsx-EAC_Del-22q11_1
Caption: data with GISTIC22 to define recurrently amplified and deleted regions (Extended Data Fig. 4; **Supplementary Table 2**)

Genes (173): ACTC1, AFG2B, ANKRD63, APBA2, AQR, ARHGAP11A, ARHGAP11B, ATP10A, AVEN, B2M, BAHD1, BLOC1S6, BMF, BUB1B, C15orf62, CAPN3, CATSPER2, CCDC32, CCDC9B, CCNDBP1, CDAN1, CDIN1, CHAC1, CHRFAM7A, CHRM5, CHRNA7, CHST14, CKMT1A, CKMT1B, COXFA4L3, CTDSPL2, CYFIP1, DISP2, DLL4, DNAJC17, DPH6, DUOX1, DUOX2, DUOXA1, DUOXA2, EHD4, EIF2AK4, EIF3J, ELL3, EMC4, EMC7, ENTREP2, EPB42, EXD1, FAN1, FMN1, FRMD5, FSIP1, GABRA5, GABRB3, GABRG3, GANC, GATM, GCHFR, GJD2, GOLGA6L1, GOLGA6L6, GOLGA8A, GOLGA8B, GOLGA8F, GOLGA8G, GOLM2, GPR176, GREM1, HAUS2, HERC2, HYPK, INO80, ITPKA, IVD, JMJD7, JMJD7-PLA2G4B, KATNBL1, KLF13, KNL1, KNSTRN, LCMT2, LPCAT4, LRRC57, LTK, MAGEL2, MAP1A, MAPDA, MAPKBP1, MEIS2, MFAP1, MGA, MKRN3, MTMR10, NDN, NDUFAF1, NIPA1, NIPA2, NOP10, NPAP1, NSMCE3, NUSAP1, NUTM1, OCA2, OIP5, OR4M2, OR4N4, OTUD7A, PAK6, PATL2, PDIA3, PGBD4, PHGR1, PLA2G4B, PLA2G4D, PLA2G4E, PLA2G4F, PLCB2, POTEB, PPIP5K1, PPP1R14D, RAD51, RASGRP1, RHOV, RMDN3, RPAP1, RPUSD2, RTF1, RYR3, SCG5, SERF2, SERINC4, SHF, SLC12A6, SLC28A2, SLC30A4, SNAP23, SNRPN, SNURF, SORD, SPG11, SPINT1, SPRED1, SPTBN5, SQOR, SRP14, STARD9, STRC, TERB2, TGM5, TGM7, THBS1, TJP1, TMCO5A, TMEM62, TMEM87A, TP53BP1, TRIM69, TRPM1, TSLIG3B, TTBK2, TUBGCP4, TUBGCP5, TYRO3, UBE3A, UBR1, VPS18, VPS39, WDR76, ZFYVE19, ZNF106, ZNF770, ZSCAN29
Column: NIHMS905030-supplement-Supp_Table_2.xlsx-EAC_Del-15q11_2
Caption: data with GISTIC22 to define recurrently amplified and deleted regions (Extended Data Fig. 4; **Supplementary Table 2**)

Genes (40): ADORA2B, ADPRM, ARHGAP44, CCDC144A, CDRT15, CDRT4, CENPV, COPS3, COX10, DNAH9, ELAC2, FBXW10B, FLCN, HS3ST3A1, HS3ST3B1, LRRC75A, MAP2K4, MPRIP, MYOCD, NCOR1, PIGL, PIRT, PLD6, PMP22, SCO1, SHISA6, TBC1D26, TEKT3, TMEM220, TNFRSF13B, TRIM16, TRPV2, TTC19, TVP23C-CDRT4, UBB, ZNF18, ZNF286A, ZNF287, ZNF624, ZSWIM7
Column: NIHMS905030-supplement-Supp_Table_2.xlsx-EAC_Del-17p12
Caption: data with GISTIC22 to define recurrently amplified and deleted regions (Extended Data Fig. 4; **Supplementary Table 2**)

Genes (374): ABCA4, ABCD3, ACADM, ACP6, ADAM30, ADGRL2, ADGRL4, ADORA3, AGL, AHCYL1, AK4, AK5, AKNAD1, ALG14, ALG6, ALX3, AMIGO1, AMPD1, AMPD2, AMY1A, AMY1B, AMY1C, AMY2A, AMY2B, ANGPTL3, ANKRD13C, ANKRD34A, ANKRD35, AP4B1, ARHGAP29, ASB17, ATG4C, ATP1A1, ATP5PB, ATXN7L2, BARHL2, BCAR3, BCAS2, BCL10, BCL2L15, BCL9, BOLA1, BRDT, BTBD8, C1orf141, C1orf146, C1orf162, C1orf52, C1orf87, CACHD1, CAPZA1, CASQ2, CCDC18, CCN1, CD101, CD160, CD2, CD53, CD58, CDC14A, CDC7, CELSR2, CEPT1, CFAP276, CHD1L, CHI3L2, CHIA, CIMAP3, CLCA1, CLCA2, CLCA4, CLCC1, CNN3, COL11A1, COL24A1, CRYZ, CSDE1, CSF1, CTBS, CTH, CTTNBP2NL, CYB561D1, CYP2J2, DAB1, DBT, DCLRE1B, DDAH1, DDX20, DENND2C, DENND2D, DEPDC1, DIPK1A, DIRAS3, DNAI3, DNAI4, DNAJB4, DNAJC6, DNASE2B, DNTTIP2, DOCK7, DPH5, DPYD, DR1, DRAM2, DYNLT5, EEIG2, EFCAB7, ELAPOR1, EPHX4, EPS8L3, ERICH3, EVI5, EXTL2, F3, FCGR1A, FGGY, FMO5, FNBP1L, FNDC7, FOXD3, FPGT, FPGT-TNNI3K, FRRS1, FUBP1, GADD45A, GBP1, GBP2, GBP3, GBP4, GBP5, GBP6, GBP7, GCLM, GDAP2, GFI1, GIPC2, GJA5, GJA8, GLMN, GNAI3, GNAT2, GNG12, GNG5, GPHRA, GPHRB, GPR61, GPR88, GPSM2, GSTM1, GSTM2, GSTM3, GSTM4, GSTM5, GTF2B, H2AC18, H2AC19, H2AC20, H2AC21, H2BC18, H2BC21, H3C13, H3C14, H3C15, H4C14, H4C15, HAO2, HENMT1, HFM1, HIPK1, HJV, HMGCS2, HOOK1, HS2ST1, HSD3B1, HSD3B2, IFI44, IFI44L, IGSF3, IL12RB2, IL23R, INKA2, INSL5, ITGA10, ITGB3BP, JAK1, JUN, KANK4, KCNA10, KCNA2, KCNA3, KCNC4, KCND3, KYAT3, L1TD1, LAMTOR5, LEPR, LEPROT, LHX8, LIX1L, LMO4, LPAR3, LRIF1, LRIG2, LRRC39, LRRC40, LRRC7, LRRC8B, LRRC8C, LRRC8D, LRRIQ3, MAB21L3, MAGI3, MAN1A2, MCOLN2, MCOLN3, MIER1, MIGA1, MOV10, MSH4, MTF2, MYBPHL, MYSM1, NBPF10, NBPF11, NBPF14, NBPF15, NBPF4, NBPF6, NBPF9, NEGR1, NEXN, NFIA, NGF, NHLH2, NOTCH2, NRAS, NTNG1, NUDT17, ODF2L, OLFM3, OLFML3, OMA1, OVGP1, PALMD, PATJ, PDE4B, PDE4DIP, PDZK1, PEX11B, PGM1, PHGDH, PHTF1, PIAS3, PIGK, PKN2, PLPPR4, PLPPR5, POLR3C, POLR3GL, PPIAL4A, PPIAL4C, PPIAL4D, PPIAL4E, PPIAL4F, PPIAL4G, PPM1J, PRKAB2, PRKACB, PRMT6, PROK1, PRPF38B, PSMA5, PSRC1, PTBP2, PTGER3, PTGFR, PTGFRN, PTPN22, RABGGTB, RAP1A, RAVER2, RBM15, RBM8A, RBMXL1, REG4, RHOC, RNF115, RNPC3, ROR1, RPAP2, RPE65, RPF1, RPL5, RSBN1, RTCA, RUMY2, RUMY4, RWDD3, S1PR1, SAMD13, SASS6, SEC22B, SERBP1, SGIP1, SH3GLB1, SIKE1, SLC16A1, SLC16A4, SLC22A15, SLC25A24, SLC30A7, SLC35A3, SLC35D1, SLC44A3, SLC44A5, SLC6A17, SLC71A1, SNX7, SORT1, SPAG17, SRGAP2B, SRSF11, SSX2IP, ST6GALNAC3, ST6GALNAC5, ST7L, STRIP1, STXBP3, SV2A, SYCP1, SYDE2, SYPL2, SYT6, TACSTD2, TAF13, TAFA3, TBX15, TENT5C, TGFBR3, TLCD4, TLCD4-RWDD3, TM2D1, TMED5, TMEM167B, TNNI3K, TRIM33, TRIM45, TRMT13, TSHB, TSPAN2, TTF2, TTLL7, TXNIP, TYW3, UBE2U, UBL4B, USP1, USP33, VANGL1, VAV3, VCAM1, VTCN1, WARS2, WDR3, WDR47, WDR77, WLS, WNT2B, ZNF326, ZNF644, ZNF697, ZNHIT6, ZRANB2, ZZZ3
Column: NIHMS905030-supplement-Supp_Table_2.xlsx-EAC_Del-1p12
Caption: data with GISTIC22 to define recurrently amplified and deleted regions (Extended Data Fig. 4; **Supplementary Table 2**)

Genes (60): AADAT, ACSL1, ADAM29, AGA, ANKRD37, ASB5, CASP3, CCDC110, CDKN2AIP, CENPU, CEP44, CFAP96, CFAP97, CLDN22, CLDN24, CYP4V2, DCTD, DUX4, ENPP6, F11, FAM149A, FAT1, FBXO8, FRG1, FRG2, GALNT7, GALNTL6, GLRA3, GPM6A, HAND2, HELT, HMGB2, HPGD, ING2, IRF2, KLKB1, LRP2BP, MFAP3L, MTNR1A, NEIL3, PDLIM3, PRIMPOL, RWDD4, SAP30, SCRG1, SLC25A4, SNX25, SORBS2, SPATA4, SPCS3, STOX2, TLR3, TRAPPC11, TRIML1, TRIML2, UFSP2, VEGFC, WDR17, WWC2, ZFP42
Column: NIHMS905030-supplement-Supp_Table_2.xlsx-EAC_Del-4q34_3
Caption: data with GISTIC22 to define recurrently amplified and deleted regions (Extended Data Fig. 4; **Supplementary Table 2**)

Genes (252): ADAM18, ADAM2, ADAM28, ADAM32, ADAM7, ADAM9, ADAMDEC1, ADGRA2, ADRA1A, ADRB3, AGPAT5, ANGPT2, ANK1, AP3M2, ARHGEF10, ASAH1, ASH2L, ATP6V1B2, BAG4, BIN3, BLK, BMP1, BNIP3L, BRF2, C8orf48, C8orf58, C8orf74, CCAR2, CCDC25, CDCA2, CHMP7, CHRNA2, CHRNA6, CHRNB3, CLDN23, CLN8, CLU, CNOT7, CSGALNACT1, CSMD1, CTSB, DCTN6, DDHD2, DEFA1, DEFA1B, DEFA3, DEFA4, DEFA5, DEFA6, DEFB1, DEFB103A, DEFB103B, DEFB104A, DEFB104B, DEFB105A, DEFB105B, DEFB106A, DEFB106B, DEFB107A, DEFB107B, DEFB109B, DEFB130A, DEFB134, DEFB135, DEFB136, DEFB4A, DEFB4B, DKK4, DLC1, DLGAP2, DMTN, DOCK5, DOK2, DPYSL2, DUSP26, DUSP4, EBF2, EGR3, EIF4EBP1, ELP3, ENTPD4, EPHX2, ERI1, ERICH1, ERLIN2, ESCO2, EXTL3, FAM167A, FAM86B1, FAM86B2, FAM90A10, FAM90A14, FAM90A18, FAM90A19, FAM90A7, FAM90A8, FAM90A9, FBXO16, FBXO25, FDFT1, FGF17, FGF20, FGFR1, FGL1, FHIP2B, FNTA, FZD3, GATA4, GFRA2, GINS4, GNRH1, GOLGA7, GOT1L1, GPAT4, GSR, GTF2E2, HGSNAT, HMBOX1, HOOK3, HR, HTRA4, IDO1, IDO2, IKBKB, INTS10, INTS9, KAT6A, KBTBD11, KCNU1, KCTD9, KIF13B, LEPROTL1, LETM2, LGI3, LONRF1, LOXL2, LPL, LSM1, LZTS1, MAK16, MBOAT4, MCPH1, MFHAS1, MICU3, MSR1, MSRA, MTMR7, MTMR9, MTUS1, MYOM2, NAT1, NAT2, NEFL, NEFM, NEIL2, NKX2-6, NKX3-1, NKX6-3, NPM2, NRG1, NSD3, NUDT18, NUGGC, OR4F21, PBK, PCM1, PDGFRL, PDLIM2, PEBP4, PHYHIP, PINX1, PIWIL2, PLAT, PLEKHA2, PLPBP, PLPP5, PNMA2, PNOC, POFUT3, POLB, POLR3D, POMK, POTEA, PPP1R3B, PPP2CB, PPP2R2A, PPP3CC, PRAG1, PRSS55, PSD3, PTK2B, PURG, R3HCC1, RAB11FIP1, RBPMS, REEP4, RHOBTB2, RNF122, RNF170, RP1L1, SARAF, SCARA3, SCARA5, SFRP1, SFTPC, SGCZ, SH2D4A, SLC18A1, SLC20A2, SLC25A37, SLC35G5, SLC39A14, SLC7A2, SMIM19, SORBS3, SOX7, SPAG11A, SPAG11B, STAR, STC1, STMN4, TACC1, TCIM, TDRP, TEX15, THAP1, TM2D2, TNFRSF10A, TNFRSF10B, TNFRSF10C, TNFRSF10D, TNKS, TRIM35, TRMT9B, TTI2, TUSC3, UBXN8, UNC5D, USP17L2, VDAC3, VPS37A, WRN, XKR5, XKR6, XPO7, ZDHHC2, ZMAT4, ZNF395, ZNF596, ZNF703, ZNF705D, ZNF705G
Column: NIHMS905030-supplement-Supp_Table_2.xlsx-EAC_Del-8p12
Caption: data with GISTIC22 to define recurrently amplified and deleted regions (Extended Data Fig. 4; **Supplementary Table 2**)

Genes (135): ABI1, ACBD5, ACBD7, ADARB2, AKR1C1, AKR1C2, AKR1C3, AKR1C4, AKR1C8, AKR1E2, ANKRD16, ANKRD26, APBB1IP, ARHGAP12, ARHGAP21, ARL5B, ARMC3, ASB13, ATP5F1C, BAMBI, BEND7, BMI1, C10orf67, C1QL3, CACNB2, CALML3, CALML5, CAMK1D, CCDC3, CDC123, CDNF, CELF2, COMMD3, COMMD3-BMI1, CUBN, DCLRE1C, DHTKD1, DIP2C, DNAJC1, EBLN1, ECHDC3, ENKUR, FAM107B, FAM171A1, FBH1, FRMD4A, GAD2, GATA3, GDI2, GPR158, GTPBP4, HACD1, HSPA14, IDI1, IDI2, IL15RA, IL2RA, ITGA8, ITIH2, ITIH5, JCAD, KIAA1217, KIF5B, KIN, KLF6, LARP4B, LYZL1, LYZL2, MAP3K8, MASTL, MCM10, MEIG1, MINDY3, MKX, MLLT10, MPP7, MRC1, MSRB2, MTPAP, MYO3A, NEBL, NET1, NMT2, NSUN6, NUDT5, ODAD2, OLAH, OPTN, OTUD1, PDSS1, PFKFB3, PFKP, PHYH, PIP4K2A, PITRM1, PLXDC2, PRKCQ, PROSER2, PRPF18, PRTFDC1, PTCHD3, PTER, PTF1A, RAB18, RBM17, RPP38, RSU1, SEC61A2, SEPHS1, SFMBT2, SKIDA1, SLC39A12, SPAG6, ST8SIA6, STAM, SUV39H2, SVIL, TAF3, TASOR2, THNSL1, TMEM236, TRDMT1, TUBAL3, TUBB8, UCMA, UCN3, UPF2, USP6NL, VIM, WAC, WDR37, YME1L1, ZEB1, ZMYND11, ZNF438
Column: NIHMS905030-supplement-Supp_Table_2.xlsx-EAC_Del-10p15_3
Caption: data with GISTIC22 to define recurrently amplified and deleted regions (Extended Data Fig. 4; **Supplementary Table 2**)

Genes (981): A2M, A2ML1, AAAS, AACS, ABCB9, ABCC9, ABCD2, ABTB3, ACACB, ACAD10, ACADS, ACKR5, ACRBP, ACSM4, ACSS3, ACTR6, ACVR1B, ACVRL1, ADAMTS20, ADCY6, ADGRD1, ADIPOR2, AEBP2, AGAP2, AICDA, AKAP3, ALDH1L2, ALDH2, ALG10, ALG10B, ALKBH2, ALX1, AMDHD1, AMHR2, AMIGO2, AMN1, ANAPC5, ANAPC7, ANKLE2, ANKRD13A, ANKRD33, ANKRD52, ANKS1B, ANO2, ANO4, ANO6, ANP32D, APAF1, APOBEC1, APOF, APOLD1, APPL2, AQP2, AQP5, AQP6, ARF3, ARHGAP9, ARHGDIB, ARHGEF25, ARID2, ARL1, ARL6IP4, ARPC3, ART4, ASB8, ASCL1, ASCL4, ASIC1, ATF1, ATF7, ATF7IP, ATG101, ATN1, ATP23, ATP2A2, ATP2B1, ATP5F1B, ATP5MC2, ATP6V0A2, ATXN2, ATXN7L3B, AVIL, AVPR1A, B3GNT4, B4GALNT1, B4GALNT3, BAZ2A, BBS10, BCAT1, BCDIN3D, BCL2L14, BCL7A, BEST3, BHLHE41, BICD1, BICDL1, BIN2, BLOC1S1, BLTP3B, BMAL2, BORCS5, BRAP, BRI3BP, BTG1, C12orf42, C12orf43, C12orf56, C12orf57, C12orf60, C12orf71, C12orf75, C12orf76, C1QL4, C1R, C1RL, C1S, C2CD5, C3AR1, CABP1, CACNA1C, CACNA2D4, CACNB3, CALCOCO1, CAMKK2, CAND1, CAPRIN2, CAPS2, CAPZA3, CBX5, CCDC184, CCDC38, CCDC59, CCDC60, CCDC62, CCDC63, CCDC77, CCDC91, CCDC92, CCER1, CCND2, CCNT1, CCT2, CD163, CD163L1, CD27, CD4, CD63, CD69, CD9, CDCA3, CDK17, CDK2, CDK2AP1, CDK4, CDKN1B, CELA1, CEP290, CEP83, CERS5, CFAP251, CFAP73, CHD4, CHFR, CHPT1, CHST11, CIT, CKAP4, CLEC12A, CLEC12B, CLEC1A, CLEC1B, CLEC2A, CLEC2B, CLEC2D, CLEC4A, CLEC4C, CLEC4D, CLEC4E, CLEC6A, CLEC7A, CLEC9A, CLIP1, CLSTN3, CMAS, CMKLR1, CNOT2, CNPY2, CNTN1, COL2A1, COPS7A, COPZ1, COQ10A, COQ5, CORO1C, COX14, COX6A1, COXFA4L2, CPM, CPNE8, CPSF6, CRACR2A, CRADD, CREBL2, CRY1, CS, CSAD, CSRNP2, CSRP2, CTDSP2, CUX2, CYP27B1, DAO, DAZAP2, DBX2, DCD, DCN, DCP1B, DCTN2, DDIT3, DDN, DDX11, DDX23, DDX47, DDX51, DDX54, DDX55, DENND5B, DENR, DEPDC4, DERA, DGKA, DHH, DHX37, DIABLO, DIP2B, DNAH10, DNAI7, DNAJC14, DNAJC22, DNM1L, DPPA3, DPY19L2, DRAM1, DRC10, DRC2, DTX1, DTX3, DUSP16, DUSP6, DYNLL1, DYRK2, DYRK4, E2F7, EEA1, EEF1AKMT3, EID3, EIF2B1, EIF4B, ELK3, EMG1, EMP1, ENDOU, ENO2, EP400, EPS8, EPYC, ERBB3, ERC1, ERGIC2, ERP27, ERP29, ESPL1, ESYT1, ETFBKMT, ETFRF1, ETNK1, ETV6, FAABTP, FAIM2, FAM186A, FAM186B, FAM216A, FAM222A, FAM234B, FAM90A1, FAR2, FBRSL1, FBXL14, FBXO21, FBXW8, FERRY3, FGD4, FGD6, FGF23, FGF6, FGFR1OP2, FICD, FIGNL2, FKBP11, FKBP4, FMNL3, FOXJ2, FOXM1, FOXN4, FRS2, FZD10, GABARAPL1, GALNT4, GALNT6, GALNT8, GALNT9, GAPDH, GARIN6, GAS2L3, GATC, GCN1, GDF11, GDF3, GIT2, GLI1, GLIPR1, GLIPR1L1, GLIPR1L2, GLS2, GLT1D1, GLT8D2, GLTP, GNB3, GNPTAB, GNS, GOLGA3, GOLT1B, GPD1, GPN3, GPR162, GPR19, GPR84, GPRC5A, GPRC5D, GRIN2B, GRIP1, GSG1, GTF2H3, GTSF1, GUCY2C, GXYLT1, GYS2, H1-7, H2AJ, H3-5, H4C16, HAL, HCAR1, HCAR2, HCAR3, HCFC2, HDAC7, HEBP1, HECTD4, HELB, HIGD1C, HIP1R, HMGA2, HNF1A, HNRNPA1, HOXC10, HOXC11, HOXC12, HOXC13, HOXC4, HOXC5, HOXC6, HOXC8, HOXC9, HPD, HRK, HSD17B6, HSP90B1, HSPB8, HVCN1, IAPP, IFFO1, IFNG, IFT81, IGF1, IGFBP6, IKBIP, IKZF4, IL22, IL23A, IL26, IL31, ING4, INHBC, INHBE, INTS13, IPO8, IQSEC3, IRAG2, IRAK3, IRAK4, ISCU, ITFG2, ITGA5, ITGA7, ITGB7, ITPR2, KANSL2, KCNA1, KCNA5, KCNA6, KCNC2, KCNH3, KCNJ8, KCNMB4, KCTD10, KDM2B, KDM5A, KERA, KICS2, KIF21A, KIF5A, KITLG, KLHL42, KLRB1, KLRC1, KLRC2, KLRC3, KLRC4, KLRC4-KLRK1, KLRD1, KLRF1, KLRF2, KLRG1, KLRK1, KMT5A, KNTC1, KRAS, KRR1, KRT1, KRT18, KRT2, KRT3, KRT4, KRT5, KRT6A, KRT6B, KRT6C, KRT7, KRT71, KRT72, KRT73, KRT74, KRT75, KRT76, KRT77, KRT78, KRT79, KRT8, KRT80, KRT81, KRT82, KRT83, KRT84, KRT85, KRT86, KSR2, LACRT, LAG3, LALBA, LARP4, LDHB, LEMD3, LETMD1, LGR5, LHX5, LIMA1, LIN7A, LLPH, LMBR1L, LMNTD1, LMO3, LPAR5, LPCAT3, LRIG3, LRP1, LRP6, LRRC10, LRRC23, LRRC43, LRRIQ1, LRRK2, LRTM2, LTA4H, LTBR, LUM, LYLDT1, LYZ, M6PR, MAGOHB, MANSC1, MANSC4, MAP1LC3B2, MAP3K12, MAPKAPK5, MBD6, MCRS1, MDM2, MED13L, MED21, METAP2, METTL1, METTL25, MFAP5, MGAT4C, MGP, MGST1, MIP, MLEC, MLF2, MLXIP, MMAB, MMP17, MMP19, MON2, MORN3, MPHOSPH9, MRPL42, MRPL51, MRPS35, MSI1, MSRB3, MTERF2, MTRFR, MUCL1, MVK, MYBPC1, MYF5, MYF6, MYG1, MYL2, MYL6, MYL6B, MYO1A, MYO1H, NAA25, NAB2, NABP2, NACA, NANOG, NANOGNB, NAP1L1, NAV3, NCAPD2, NCKAP1L, NCKAP5L, NCOR2, NDUFA12, NDUFA9, NECAP1, NEDD1, NELL2, NEMP1, NEUROD4, NFE2, NFYB, NINJ2, NOC4L, NOP2, NOPCHAP1, NOS1, NPFF, NR1H4, NR2C1, NR4A1, NRIP2, NT5DC3, NTF3, NTN4, NTS, NUAK1, NUDT4, NUDT4B, NUP107, NUP37, NXPH4, OAS1, OAS2, OAS3, OASL, OGFOD2, OLR1, OR10A7, OR10AD1, OR10P1, OR6C1, OR6C2, OR6C3, OR6C4, OR6C6, OR6C65, OR6C68, OR6C70, OR6C74, OR6C75, OR6C76, OR8S1, OR9K2, ORAI1, ORMDL2, OS9, OSBPL8, OTOGL, OVCH1, P2RX2, P2RX4, P2RX7, P3H3, PA2G4, PAH, PAN2, PARP11, PARPBP, PAWR, PCBP2, PCED1B, PDE1B, PDE3A, PDE6H, PDZRN4, PEBP1, PEX5, PFDN5, PFKM, PGAM5, PHB2, PHC1, PHETA1, PHLDA1, PIANP, PIK3C2G, PIP4K2C, PITPNM2, PIWIL1, PKP2, PLA2G1B, PLBD1, PLBD2, PLCZ1, PLEKHA5, PLEKHG6, PLEKHG7, PLXNC1, PMCH, PMEL, POC1B, POC1B-GALNT4, POLE, POLR3B, POP5, POU6F1, PPFIA2, PPFIBP1, PPHLN1, PPM1H, PPP1CC, PPP1R12A, PPP1R1A, PPTC7, PRB1, PRB2, PRB3, PRB4, PRDM4, PRH1, PRH2, PRICKLE1, PRIM1, PRKAB1, PRKAG1, PRMT8, PRPF40B, PRPH, PRR13, PRR4, PSMD9, PTGES3, PTHLH, PTMS, PTPN11, PTPN6, PTPRB, PTPRO, PTPRQ, PTPRR, PUS1, PUS7L, PWP1, PXMP2, PXN, PYM1, PYROXD1, PZP, R3HDM2, RAB21, RAB35, RAB3IP, RAB5B, RACGAP1, RAD51AP1, RAD52, RAD9B, RAN, RAP1B, RAPGEF3, RARG, RASAL1, RASSF3, RASSF8, RASSF9, RBM19, RBMS2, RBP5, RDH16, RDH5, RECQL, REDIC1, REP15, RERG, RERGL, RESF1, RFC5, RFLNA, RFX4, RHEBL1, RHNO1, RHOF, RIC8B, RILPL1, RILPL2, RIMBP2, RIMKLB, RITA1, RLIG1, RND1, RNF10, RNF34, RNF41, RNFT2, RPAP3, RPH3A, RPL41, RPL6, RPLP0, RPS26, RSRC2, RXYLT1, SARNP, SART3, SAXO6, SBNO1, SCAF11, SCARB1, SCN8A, SCNN1A, SCYL2, SDR9C7, SDS, SDSL, SELPLG, SENP1, SETD1B, SFSWAP, SH2B3, SHMT2, SINHCAF, SIRT4, SLC11A2, SLC15A4, SLC15A5, SLC16A7, SLC17A8, SLC25A3, SLC2A13, SLC2A14, SLC2A3, SLC35E3, SLC38A1, SLC38A2, SLC38A4, SLC39A5, SLC41A2, SLC48A1, SLC4A8, SLC5A8, SLC61A1, SLC6A12, SLC6A13, SLC6A15, SLC8B1, SLCO1A2, SLCO1B1, SLCO1B3, SLCO1C1, SMAGP, SMARCC2, SMARCD1, SMCO2, SMCO3, SMUG1, SNRNP35, SNRPF, SOAT2, SOCS2, SOX5, SP1, SP7, SPATS2, SPIC, SPPL3, SPRING1, SPRYD3, SPRYD4, SPSB2, SPX, SRGAP1, SRRM4, SRSF9, SSH1, SSPN, ST8SIA1, STAB2, STAC3, STAT2, STAT6, STK38L, STRAP, STX2, STYK1, SUDS3, SUOX, SVOP, SYCP3, SYT1, SYT10, TAC3, TAFA2, TAMALIN, TAOK3, TAPBPL, TARBP2, TAS2R10, TAS2R13, TAS2R14, TAS2R19, TAS2R20, TAS2R30, TAS2R31, TAS2R42, TAS2R43, TAS2R46, TAS2R50, TAS2R7, TAS2R8, TAS2R9, TBC1D15, TBC1D30, TBK1, TBX3, TBX5, TCHP, TCP11L2, TCTN1, TCTN2, TDG, TEAD4, TESC, TESPA1, TFCP2, THAP2, TIGAR, TIMELESS, TM7SF3, TMBIM4, TMBIM6, TMCC3, TMED2, TMEM106C, TMEM116, TMEM117, TMEM119, TMEM120B, TMEM132B, TMEM132C, TMEM132D, TMEM233, TMEM263, TMEM52B, TMPO, TMPRSS12, TMT1A, TMT1B, TMTC1, TMTC2, TMTC3, TNFRSF1A, TNS2, TPCN1, TPH2, TPI1, TRAFD1, TRHDE, TRIAP1, TROAP, TRPV4, TSFM, TSPAN11, TSPAN19, TSPAN31, TSPAN8, TSPAN9, TUBA1A, TUBA1B, TUBA1C, TULP3, TWF1, TXNRD1, UBC, UBE2N, UBE3B, ULK1, UNC119B, UNG, UQCC6, USP15, USP30, USP44, USP5, UTP20, VAMP1, VDR, VEZT, VPS29, VPS33A, VPS37B, VSIG10, VWF, WASHC3, WASHC4, WBP11, WIF1, WNK1, WNT1, WNT10B, WNT5B, WSB2, WSCD2, XPOT, YAF2, YARS2, YBX3, YEATS4, ZBTB39, ZC3H10, ZC3H11D, ZCCHC8, ZCRB1, ZDHHC17, ZFC3H1, ZNF10, ZNF140, ZNF26, ZNF268, ZNF384, ZNF385A, ZNF605, ZNF641, ZNF664, ZNF705A, ZNF740, ZNF84
Column: NIHMS905030-supplement-Supp_Table_2.xlsx-EAC_Del-12q21_2
Caption: data with GISTIC22 to define recurrently amplified and deleted regions (Extended Data Fig. 4; **Supplementary Table 2**)

Genes (406): ABRACL, ACAT2, ADAT2, ADGB, ADGRB3, ADGRG6, AFG1L, AHI1, AIG1, AK9, AKAP12, AKAP7, AKIRIN2, ALDH8A1, AMD1, ANKRD6, ARFGEF3, ARG1, ARHGAP18, ARID1B, ARMC2, ASCC3, ASF1A, ATG5, B3GAT2, BACH2, BAG2, BCKDHB, BCLAF1, BEND3, BEND6, BMP5, C6orf163, C6orf58, CALHM4, CALHM5, CALHM6, CASP8AP2, CCDC170, CCDC28A, CCN2, CCN6, CCNC, CD109, CD164, CDC40, CDC50A, CDK19, CENPW, CEP162, CEP57L1, CEP85L, CFAP206, CGA, CGAS, CILK1, CITED2, CLDN20, CLVS2, CNKSR3, CNR1, COL10A1, COL12A1, COL19A1, COL21A1, COL9A1, COQ3, COX7A2, CTAGE9, CYB5R4, DCBLD1, DCPH1, DDO, DDX43, DOP1A, DPPA5, DSE, DST, DYNLT1, ECHDC1, ECT2L, EEF1A1, EFHC1, ELOVL4, ELOVL5, ENPP1, ENPP3, EPB41L2, EPHA7, EPM2A, ESR1, EYA4, EYS, EZR, FABP7, FAM135A, FAM162B, FAM184A, FAM229B, FAXC, FBXL4, FBXO30, FBXO5, FBXO9, FHL5, FIG4, FILIP1, FNDC1, FOXO3, FRK, FUCA2, FUT9, FYN, GABRR1, GABRR2, GCLC, GCM1, GFRAL, GINM1, GJA1, GJA10, GJB7, GOPC, GPR6, GPR63, GPRC6A, GRIK2, GRM1, GSTA1, GSTA2, GSTA3, GSTA4, GSTA5, GTF2H5, GTF3C6, HACE1, HBS1L, HCRTR2, HDAC2, HDDC2, HEBP2, HECA, HEY2, HINT3, HIVEP2, HMGCLL1, HMGN3, HS3ST5, HSF2, HTR1B, HTR1E, IBTK, IFNGR1, IGF2R, IL17A, IL17F, IL20RA, IL22RA2, IMPG1, IPCEF1, IRAK1BP1, IYD, KATNA1, KCNQ5, KHDC1, KHDC1L, KHDC3L, KHDRBS2, KIAA0408, KIAA1586, KLHL31, KLHL32, KPNA5, L3MBTL3, LAMA2, LAMA4, LATS1, LCA5, LGSN, LIN28B, LMBRD1, LPA, LRP11, LRRC1, LTV1, LYRM2, MAN1A1, MANEA, MAP3K5, MAP3K7, MAP7, MARCKS, MAS1, MCHR2, MCM3, MCM9, MDN1, ME1, MED23, METTL24, MICAL1, MLIP, MMS22L, MOXD1, MRAP2, MRPL18, MTCL3, MTFR2, MTHFD1L, MTO1, MTRES1, MTRF1L, MYB, MYCT1, MYO6, NCOA7, NDUFAF4, NHSL1, NKAIN2, NMBR, NOX3, NR2E1, NT5DC1, NT5E, NUP43, NUS1, OGFRL1, OLIG3, OOEP, OPRM1, OR2A4, ORC3, OSTM1, PAQR8, PBOV1, PCMT1, PDE7B, PDSS2, PERP, PEX3, PEX7, PGM3, PHACTR2, PHF3, PHIP, PKHD1, PKIB, PLAGL1, PLEKHG1, PLG, PLN, PM20D2, PNISR, PNLDC1, PNRC1, POPDC1, POPDC3, POU3F2, PPIL4, PPIL6, PPP1R14C, PRDM1, PRDM13, PREP, PRIM2, PRSS35, PTP4A1, PTPRK, QRSL1, RAB23, RAB32, RAET1E, RAET1G, RAET1L, RARS2, REPS1, REV3L, RFPL4B, RFX6, RGS17, RIMS1, RIPPLY2, RMND1, RNF146, RNF217, RNGTT, ROS1, RPF2, RPS12, RRAGD, RSPH3, RSPH4A, RSPO3, RTN4IP1, RWDD1, RWDD2A, SACK1B, SAMD3, SAMD5, SASH1, SCAF8, SCML4, SDHAF4, SEC63, SENP6, SERAC1, SERINC1, SESN1, SF3B5, SGK1, SH3BGRL2, SHPRH, SIM1, SLC16A10, SLC17A5, SLC18B1, SLC22A1, SLC22A16, SLC22A2, SLC22A3, SLC2A12, SLC35A1, SLC35D3, SLC35F1, SLC60A2, SMAP1, SMIM8, SMPD2, SMPDL3A, SNAP91, SNX14, SNX3, SNX9, SOBP, SOD2, SPACA1, SRSF12, STX11, STX7, STXBP5, SUMO4, SYNCRIP, SYNE1, SYNJ2, SYTL3, TAAR1, TAAR2, TAAR5, TAAR6, TAAR8, TAAR9, TAB2, TAGAP, TBC1D32, TBPL1, TBX18, TCF21, TCP1, TENT5A, TFB1M, THEMIS, TIAM2, TINAG, TMEM14A, TMEM181, TMEM200A, TMEM242, TMEM244, TNFAIP3, TPBG, TPD52L1, TRAF3IP2, TRAM2, TRAPPC3L, TRDN, TRMT11, TSPYL1, TSPYL4, TTK, TUBE1, TULP4, TXLNB, UBE2J1, UBE3D, UFL1, ULBP1, ULBP2, ULBP3, USP45, UST, UTRN, VGLL2, VIP, VNN1, VNN2, VTA1, WASF1, WTAP, ZBTB2, ZBTB24, ZC2HC1B, ZC3H12D, ZDHHC14, ZNF292, ZNF451, ZUP1
Column: NIHMS905030-supplement-Supp_Table_2.xlsx-EAC_Del-6q16_1
Caption: data with GISTIC22 to define recurrently amplified and deleted regions (Extended Data Fig. 4; **Supplementary Table 2**)

Genes (8): ANO1, CCND1, FADD, FGF19, FGF3, FGF4, LTO1, PPFIA1
Column: NIHMS905030-supplement-Supp_Table_2.xlsx-SCC_Amp-11q13_3
Caption: data with GISTIC22 to define recurrently amplified and deleted regions (Extended Data Fig. 4; **Supplementary Table 2**)

Genes (44): ABCB1, ADAM22, AKAP9, ANKIB1, BET1, CALCR, CASD1, CDK14, CDK6, CFAP69, CLDN12, COL1A2, CYP51A1, DBF4, FAM133B, FZD1, GATAD1, GNG11, GNGT1, GTPBP10, HEPACAM2, KRIT1, LRRD1, MTERF1, PEG10, PEX1, PON1, PON2, PON3, PPP1R9A, RBM48, RUNDC3B, SAMD9, SAMD9L, SGCE, SLC25A40, SRI, STEAP1, STEAP2, STEAP4, TEX47, TFPI2, VPS50, ZNF804B
Column: NIHMS905030-supplement-Supp_Table_2.xlsx-SCC_Amp-7q21_2
Caption: data with GISTIC22 to define recurrently amplified and deleted regions (Extended Data Fig. 4; **Supplementary Table 2**)

Genes (30): BMP8A, BMP8B, CAP1, CITED4, COL9A2, CTPS1, EXO5, HEYL, HPCAL4, KCNQ4, MACF1, MFSD2A, MYCL, NFYC, NT5C1A, OXCT2, PABPC4, PPIE, PPT1, RIMS3, RLF, SCMH1, SLFNL1, SMAP2, TMCO2, TRIT1, ZFP69, ZFP69B, ZMPSTE24, ZNF684
Column: NIHMS905030-supplement-Supp_Table_2.xlsx-SCC_Amp-1p34_2
Caption: data with GISTIC22 to define recurrently amplified and deleted regions (Extended Data Fig. 4; **Supplementary Table 2**)

Genes (24): BEST3, CAND1, CCT2, CPM, CPSF6, DYRK2, FRS2, GRIP1, HELB, IFNG, IL22, IL26, IRAK3, LLPH, LRRC10, LYZ, MDM2, NUP107, RAB3IP, RAP1B, SAXO6, SLC35E3, TMBIM4, YEATS4
Column: NIHMS905030-supplement-Supp_Table_2.xlsx-SCC_Amp-12q14_3
Caption: data with GISTIC22 to define recurrently amplified and deleted regions (Extended Data Fig. 4; **Supplementary Table 2**)

Genes (23): C1QL2, C2orf76, CCDC93, CFAP221, CLASP1, DBI, DDX18, EN1, EPB41L5, GLI2, INHBB, INSIG2, MARCO, NIFK, PTPN4, RALB, SCTR, STEAP3, TFCP2L1, TMEM177, TMEM185B, TMEM37, TSN
Column: NIHMS905030-supplement-Supp_Table_2.xlsx-SCC_Amp-2q14_2
Caption: data with GISTIC22 to define recurrently amplified and deleted regions (Extended Data Fig. 4; **Supplementary Table 2**)

Genes (23): ADGRA2, ADRB3, ASH2L, BAG4, BRF2, DDHD2, EIF4EBP1, ERLIN2, FGFR1, GOT1L1, HTRA4, KCNU1, LETM2, LSM1, NSD3, PLEKHA2, PLPBP, PLPP5, RAB11FIP1, STAR, TACC1, TM2D2, ZNF703
Column: NIHMS905030-supplement-Supp_Table_2.xlsx-SCC_Amp-8p11_23
Caption: data with GISTIC22 to define recurrently amplified and deleted regions (Extended Data Fig. 4; **Supplementary Table 2**)

Genes (13): ANK1, AP3M2, CHRNA6, CHRNB3, DKK4, IKBKB, KAT6A, PLAT, POLB, SLC20A2, SMIM19, THAP1, VDAC3
Column: NIHMS905030-supplement-Supp_Table_2.xlsx-SCC_Amp-8p11_21
Caption: data with GISTIC22 to define recurrently amplified and deleted regions (Extended Data Fig. 4; **Supplementary Table 2**)

Genes (18): BRMS1L, CLEC14A, FAM177A1, FOXA1, INSM2, MBIP, MIPOL1, NFKBIA, NKX2-1, NKX2-8, PAX9, PPP2R3C, PRORP, PSMA6, RALGAPA1, SLC25A21, SRP54, SSTR1
Column: NIHMS905030-supplement-Supp_Table_2.xlsx-SCC_Amp-14q13_2
Caption: data with GISTIC22 to define recurrently amplified and deleted regions (Extended Data Fig. 4; **Supplementary Table 2**)

Genes (10): BCAT1, BHLHE41, DNAI7, ETFRF1, IRAG2, KRAS, LMNTD1, RASSF8, SOX5, SSPN
Column: NIHMS905030-supplement-Supp_Table_2.xlsx-SCC_Amp-12p12_1
Caption: data with GISTIC22 to define recurrently amplified and deleted regions (Extended Data Fig. 4; **Supplementary Table 2**)

Paper: PMC5651175 (part 2 of 4)
